Paper: PMC7692642
Gene lists read by software from the paper's tables and supplementary files (Rummagene). Names were converted to human gene symbols, whatever the organism studied; row order is not kept.

Column: polymers-12-02514.nxml--Runs
Caption: software. The design matrix together with the experimental and predicted responses are shown in **Table 2**  Design matrix for the three coded factors with the experimental and predicted responsesX 1ExperimentalF1F2F3F4F5F6F7F8F9F10F11F12F13F14F15F16
Genes (10): ATP5PF, F10, F11, F12, F2, F3, F5, F7, F8, F9
